Source: Rummagene, which extracts columns of genes from supplementary tables. Genes are given as human symbols even where the study used another organism, and not in the table's order.

Genes (13): MT-ATP6, MT-ATP8, MT-CO1, MT-CO2, MT-CO3, MT-CYB, MT-ND1, MT-ND2, MT-ND3, MT-ND4, MT-ND4L, MT-ND5, MT-ND6
Column: 41598_2020_Article_65880.nxml--Region
Caption: (79.8%). All PCGs had negative GC-skews, except for COI. Five PCGS (ATP8, ND4, ND4L, ND**1**)  Mitogenome features of the complete sequence of three Trioza erytreae specimens collected in Ethiopia, Uganda and South AfricaCoordinates—TTAAAGGACGGAGCACGAAACAGCGAACACACACCATCACTAGTAATCCAAATGTGATGCTAC

Genes (12): ATM, CGA, FBN2, GAA, GCA, GLS, ITGA2B, MPG, PCYT1A, TBX1, TGM2, TSHZ1
Column: 41598_2020_Article_65880.nxml--Anticodon

Paper: PMC7264336
